Source: Rummagene, which extracts columns of genes from supplementary tables. Genes are given as human symbols even where the study used another organism, and not in the table's order.

Genes (749): MAP3K11 SMIM1 ACOX1 EEF1A2 STARD6 CSMD1 FAM135A EOGT PUS7 PYCR1 BEST2 KEAP1 TMEM161A DEGS1 TACC3 UCKL1 ATXN2L NFKB2 PNPLA2 CHTF18 GPT2 PPP2R2D SPIDR RPL18A OR4D1 COX5A SLBP GRIN1 FBXO2 CADM2 SEC14L1 ENOX1 PACRG MUC1 TTC34 HNRNPL TAF4B RANBP10 COL23A1 HS1BP3 RPS7 VRK3 KCNJ11 CCNF RIN3 HAGH MFNG ZNF212 SENP5 RCC1L CDK2AP1 ATP6V1E1 ATG5 MAPK4 PHF2 PDPK1 CSTF3 MAPK12 GTPBP2 STPG2 SH3PXD2A SYT7 PPP1R27 AHNAK IRX4 VSTM2L ATP5F1A XKR6 AGMO ST6GAL1 SCAP FBLN7 DHX16 ZMYND15 NFATC4 SYNPO2 DOT1L NPL NYAP2 KHNYN NOVA1 PPL TBKBP1 PRPSAP1 TAF5 RUVBL2 PGGHG LMAN2L GALNT17 TXLNA MCTP1 AIMP2 KDM2B PPP2R3B PM20D2 TMEM232 TAFA5 ARHGEF1 MYO5C KMT2B RNF41 PPP2R5B RPS21 RPL7L1 PRPF6 C11orf68 MAU2 RMC1 DOK2 NCBP3 CSNK1A1 ADGRB1 UBAC1 CPSF1 CARD9 RARA KDM4B GDI2 USP39 STX2 VRTN PRAM1 GDPD1 CARD18 ITCH IRF3 EPB41L1 MZT1 ZBTB4 TMEM59L SBF2 FAM120AOS ENTPD5 VAMP3 EIF3G GRM3 CHST8 VAV2 OSBPL2 OSTN CCDC9 TMOD1 MANEA PTPRA CCDC117 NOC2L EP400 MKNK2 CPEB3 ICMT FAM222B RPA1 SMG9 TRAF2 RPS6KA5 GNAI1 SNAI1 TXNDC11 AARS1 CILP2 BECN1 EVI5L ZNF534 KCNQ2 SH3BP4 MRPS2 PHB2 CAMSAP3 PEX6 FAM168B RUBCN LPIN1 ZBTB17 ENO2 RAB10 CPSF7 CEP131 SLC20A2 EFNA2 CEP112 ADAM33 FSTL5 KIF3C ORAI1 GALNTL6 PHC2 RYR1 COL9A3 LRIG2 UQCC3 ECHDC2 TGFB1 DPH7 TPCN1 RAD9A GABRB3 BICDL2 PCGF3 PRXL2C TRIM4 DUSP14 FAM216A NOP53 RABEPK LRRTM4 SH2D2A NDC1 EPHA10 MZT2B ZBTB7A MAPK8IP2 FOXRED2 IL17RB KCMF1 SREBF2 IMPDH1 PRKAR1B ACOX3 DNAJA3 PPM1D SEMA3A CLDN15 TERT HSPA4L ETV7 C19orf67 MTOR NAT16 KIF17 AXDND1 EPS8L2 SEMA3F CSNK1G2 PPP2R1A PTK2 UNKL CRLF1 GPM6A IFRD2 SH3BP2 TMEM259 PIP5K1C TRIP12 CSF2RA UBE2L5 EXPH5 BCL11B CD81 SEMA6B PTDSS2 AACS EGFL7 KLF11 PLPP3 SAC3D1 ZNF326 VPS13B NEGR1 ARSA N4BP2L1 KIF26A FDFT1 ADGRL1 TNIK ETFRF1 RNF6 KIFC3 PRKCZ SH3PXD2B GTF3C1 PLXNB2 NPTX2 ZNF316 ESR2 CABP1 GAREM2 ABCG8 ZNF787 DAZAP1 MAP3K10 DPY19L3 ASPNAT ABHD18 E4F1 KLF15 ACBD4 TRIM61 DACH1 PRKAR2A CELF5 R3HDM4 AP4E1 MFSD12 RASA3 DHRSX ARHGAP45 NCS1 SLC8B1 SNRNP35 PRPF4 HRH3 CYB5R3 LINGO2 TIMM44 C19orf25 LAMP1 GYPC FBRSL1 B3GNT7 FOXR1 NOXA1 SZT2 ZBTB39 ASAP3 SLC14A2 BARHL1 PMP22 JAM3 COTL1 PPP2R3A BFSP1 NCK1 FANCA COASY PIAS2 KRTAP5-11 NME5 MALRD1 FRYL CRIP2 DVL1 ENTPD2 PPP2R5E ASPSCR1 CHRNE NLGN4X PPFIA2 DOHH ADGRD2 ZNF500 CAPRIN1 BRAT1 RNPS1 ANO9 DMTN EPCAM DDB1 MAP2K7 COLGALT1 KCNK6 LONP1 GRPEL1 B4GALNT1 FGR NOP56 CTNNA2 CACNA1D CASC3 LAMA2 ANKRD16 TNXB ZNF879 GSN OPRD1 DNAH10 LMBRD1 PHF20 NEURL3 LRP1B NEIL2 ATG4D TM7SF3 INTS15 POU2F2 NDUFV1 NKD2 TCOF1 TTC6 DEF8 EPHB4 ZC3H6 SNX13 PTPN21 DDX39A TSNAXIP1 CUX2 INPPL1 RAP1GAP2 RANBP9 GRIK3 PDIA6 CDH22 TMEM184B EN1 NCAPH STIP1 USP50 TOP6BL SMIM13 RUNX1 ZNF142 BMP8A VOPP1 NXPH4 ABCD4 FGF3 MAVS KCNH2 ENTREP3 IFT25 CEP170B GATA2 PTGES2 SLC18A2 GAB2 ZC3H3 NRDC ARHGAP35 KCNIP1 ELL RARG TMEM132A FTCD NECAP2 CHRNA4 RPL13 SLC25A1 STRA8 FUS SNX19 CCSER1 KLHL23 USP34 MTFMT PPHLN1 SLCO4A1 SRSF5 ADAMTS2 LRRC47 ATG9B RASGEF1C TSPAN17 MAP2 DPF2 RPTOR ATAD3A GALNT9 INHBB SOHLH1 CD99L2 ATL1 FCRLB UTS2R DDRGK1 CTNNA3 CLSTN1 TTYH2 XXYLT1 SLC25A5 PTPRD COCH TAF1C STMP1 NOL9 CDH12 EIF4EBP1 NPFFR1 MCM2 TUBB4A UBC SEC23A PRMT7 USH1G DOK7 EIF3D NRXN2 PTGES3 MRPS23 AHDC1 CUEDC1 ALDH3A1 EDAR SMG6 XPOT TOLLIP PDXK TRPV4 ZC3H12A QTGAL ZSWIM4 VPS13A EPN2 YWHAE NSMF ANKS1B NUFIP2 BCL2L13 CSK FN3K ZFP28 RNF167 CROCC EHMT1 PLEKHH3 RNF111 STRIP1 SSU72 PRRX2 USP4 SRGAP3 CHRNA3 SETD4 ZFHX3 KSR1 RGS7BP RPL3 NCDN TRAPPC12 YTHDF2 GNG7 PHF12 CWF19L1 C4orf50 KCNN1 ARHGEF4 SLC12A9 RGPD8 WNT3A AASS CNBD1 MYO9B PRPF40B FAM234A NUP88 HCN1 VPS53 BOP1 NCOA5 AP1S1 NES NDUFC1 TTYH1 NT5C2 ABCD1 TBC1D22A ZNF598 PATZ1 DUOX2 ADGRV1 FBN3 SECISBP2 TFEB PRDX1 LINGO1 AKAP17A SLC39A14 ACTB PTH1R TIMM13 CNTNAP2 PHPT1 SSC5D DHRS3 SLC25A11 RPL6 BCL2L2 STK32A DNAH9 JAKMIP3 SEPTIN9 KCNIP4 TBX10 DMPK ZEB2 NALF1 FGF8 METTL27 MACROD1 FZD10 CLEC16A ARHGAP39 SAE1 EMP1 LHX3 TSGA13 CEP128 LEPR ZFPM2 HM13 PRMT1 SLC45A4 CLPP SLC16A3 ANKRD10 CSMD3 ZNF414 FCGRT MORF4L1 CAPG FAM180B HSF2BP MNX1 CHMP1A ESCO1 CD2BP2 RPS2 WDR45B ANO1 ZPLD1 FHIT GTF3C2 TMEM237 POLR2E PCDH18 CUL2 PIDD1 SHD CADPS ZNF69 SNN TNFRSF25 CLIP2 LENG1 ZNF623 JPH3 UNC5A SUPT20H AEN MEF2C HACD1 RASIP1 SHANK2 YPEL3 TNK2 LRCH4 PKN1 RASGEF1A ZMYM2 C1QTNF4 SH2B3 DLGAP2 ST3GAL1 SEMA4F EFHD1 PAK4 NOA1 BRIP1 KCNH6 NPM1 RBFOX1 KRT8 SHANK3 ANO7 FBXO21 METTL8 PRDM16 FOXF2 SIRT7 LCK MIDEAS MAGOH RFX2 KLHL11 ACADS NSUN5 ZNF589 ITPKB CCDC88C RNPEP NDUFA3 CIAO3 TOP1MT PKN3 SMOX PODXL NACC2 NUP133 TUBB DPPA4 APOC1 CDX1 FBXL16 ADARB2 ZMAT5 HSDL1 GALNS ARHGEF17 PFKL ZNF536 TPM4 DMGDH SF3A2 RFX1 ARID3C MDGA2 LIMK2 MNS1 ARHGAP1 SCN2A TCF3 PRKD2 NSD3 BEGAIN TMEM147 ZNF397 NAALADL2 ADAMTSL2 LSM14B CDH19 SHOC1 PCDH15 ITPK1 KIF18A UBIAD1 NLGN1 UVRAG TBX21 GATAD2B FAM20C DLK1 BCL2L10 HACD3 SLC16A12 MCAM FAM171A2 IL1RAPL1 H3-3A GTF2F2 NMUR1 CSAD ROBO2 PCNT MCM5 PRICKLE1 CBARP METTL21A KCTD13 KLF16 MDM4 WDR37 ZSCAN21 TRAPPC4 CLCN5 MOB3A TLE4 PRDX3 AIM2 INO80 CTNNBIP1
Column: aging-15-204546-s003.xlsx-Table_S2_Sperm_ageDMRs-Unnamed_10
Caption: regions, 1,565 (0.4%) showed a significant (FDR-adjusted) correlation between sperm methylation and donor age (**Supplementary Table 2**)

Genes (918): HAGH KBTBD2 NSUN5 CHST5 NECAB3 ATG9B NECAP2 LINGO1 LBHD1 N4BP2L1 ESR2 SLC8B1 DNAJB1 PTGES3 ADAMTS2 MRGPRG SIRT7 CNBD1 NCDN NCOA5 PPP2R5B IMPDH1 VPS53 CDX1 RPL7L1 CEP170B COL19A1 TRIM4 PFDN5 TNK2 SMG9 TOLLIP MRPS23 LENG1 MCM5 PAX2 QTGAL NOSIP GTF3C1 HDAC10 SZT2 SLBP C4orf50 PPA1 MOB3A TJP3 BARHL1 PNPLA2 SCX KDM4B ZNF414 SNX19 PODXL MINDY3 NEURL3 UBE4B CSTF3 FTCD BCS1L ADSL TXLNA TIMM44 KIFC3 ZMYND19 FBXW9 NPM1 HS1BP3 HNRNPA1L3 HDAC1 SARDH ZBTB17 DHRS3 TPCN1 TNFRSF18 NLGN4X NCBP3 FAM234A DVL1 PATZ1 KCTD13 ITPK1 WNK1 TCTN3 CHRM1 MAP2K7 GSN TMEM132A GNG10 RFX1 WSCD1 TACC3 ZBTB43 NOL9 BFSP1 UBC ECHDC2 PCDH18 SEMA3A DOHH RPE CDH9 ANKRD16 IKBKG SHANK2 NPTX2 NECTIN2 RUVBL2 GRIK5 RPF2 MCM2 VWF MCOLN2 NOC4L HECA HACD1 METTL21A DNAH10 CSAD CSNK1G2 PLXND1 LRRC47 FAM171A2 DDX39A KRT8 KLHDC2 NOXA1 FSTL5 NDUFA9 ETFRF1 WDR45B UBE2V1 MORF4L1 DCP1A CRACR2A COX5A SLC7A10 PRPF6 FAM216A R3HDM4 ZFP28 BMP8A ADCY4 SENP5 RPS7 TMEM216 PRAM1 ZNF500 MDGA2 FOXP1 GPR148 KEAP1 ZFHX3 CUX2 ZBTB4 MCTP1 TTYH2 RGPD8 EIF3G ANO7 TSPAN17 RPL3 CEP128 SNX13 PPL MANEA PRDX3 EVPL VOPP1 PRMT7 ALDOA SAXO3 MFNG H6PD PPP2R3A EXPH5 C2orf81 NKX1-1 HSPA9 HMG20B VSTM2L PDIA6 GRPEL1 PPP2R1A ARHGAP1 LSAMP MRPL46 CARD9 RIMS1 FBLN7 ZNF768 PHC2 MTFMT ROBO2 CDT1 NAT2 PPFIA2 PDXK HNRNPUL2 EDAR CUL2 NLGN1 CALHM3 NT5C2 CADPS C1QTNF4 PTGES2 RYR1 TPM4 DPH7 SHD BCL7B ADGRD2 INO80 ACKR5 SPIDR SMIM13 RPL36 TUBB PER1 BEGAIN FGR SMIM40 FUS LRRC3 SMOX CARD18 VAMP3 CCDC127 DLK1 CCIN SOHLH1 ATP6V1E1 ZFP36L1 OSBPL2 HRH3 CIAO3 SHISA8 ST3GAL1 TCOF1 SH3BP2 TNXB CRIP2 DHX16 TTC6 ADAMTSL5 DAZAP1 MAU2 EGFL7 YPEL3 ZEB2 NCAPH TERT SPAG4 FN3K SLC16A3 KSR1 LPIN1 C19orf67 LHX3 SEMA3C LRIG2 EOGT ZC3H12A OLFML2A ZNF544 UTS2R ATG4D TAF1C TNNI3K ATXN2L STK32A PUS7 TRIP12 ALOX5 LCK DEF8 EMP1 XXYLT1 PRDX1 GALNT9 PRPSAP1 DUOX2 TSNAXIP1 CELF5 MRPS17 FGF8 RPTOR AEN EFNA2 PM20D2 ZBED1 MALRD1 ZMYM2 USP39 NUFIP2 HM13 VPS4B CSNK1A1 TBX15 RPA1 TERF2IP CLN8 DPF2 CBLN3 SPRY2 SPAG9 UNCX MCM9 CNFN ADGRB1 MZT1 PPP2R3B KCNK6 ST6GAL1 COPE NTRK1 SH2D2A DUSP14 SUPT20H CBARP ZNF787 NCS1 RAN CUEDC1 EPO NDUFC1 CATSPERZ PPP2R2D MAMDC4 CNPY1 NUCKS1 YWHAE JPH4 HSDL1 ARHGAP39 DEGS1 NPL ICAM5 LOC128092249 GTPBP6 UCKL1 CTNNBIP1 AP4E1 C1QTNF1 RASA3 ASPNAT DSEL AK1 ZNF326 CAPRIN1 TRMT2A NAT16 VPS13A TMEM167B PRKCZ ZBTB8B ADGRL1 USP4 ZPLD1 TAFA5 RARG KCNQ2 NFIC SLC39A14 ZC3H4 KLK7 PRDX2 ZNF596 NXPE3 PRXL2C OPRD1 RTP5 TOP6BL SRD5A3 ARL6IP4 ADAMTSL2 LY6E PTDSS2 NKAIN1 GRM3 SCT BCL2L10 ZC3H6 PTH1R EFHD1 PLEKHH3 ZSCAN21 PMP22 COTL1 CCNF TRAPPC12 CRLF1 SARS2 GPM6A SH2B3 TBKBP1 CCDC88C FAM180B NRXN2 FAM20C UNC5A TSPAN16 IGLON5 HCN1 SLC25A1 TRAPPC2L SF3A2 KIF26A AARS1 DPPA4 FRYL WNT9A NUP188 KLK5 EIF4EBP1 GAB2 UBE2L5 EIF3D SMIM1 PIGX ARHGAP45 LOC124901872 PPM1D XPOT ZNF212 CTNNA2 CROCC PKN1 GABRA5 TAF5 CLCN5 ESCO1 NUBP2 RNF167 CYB5R3 STIP1 FOXRED2 SHANK3 TCF7 LARP1B GPT2 ACOX3 SNN LEPR EN1 GMDS IRF3 RMC1 ZPR1 DDX39B FCRLB EPN2 ASPSCR1 TMEM236 ENTPD5 PPP1R37 GARIN6 CDH11 FAM168B PTPN21 NDUFV1 EEF1A2 FLCN NDUFB2 TLE3 GFI1 KDM2A ARSA CLIP2 METTL27 LRCH4 SEPTIN9 ADGRF1 MTMR1 KLF11 ZBTB42 FAM120AOS OAZ1 SBF2 SLC25A11 FDFT1 ZFPM2 FZD10 MRM2 SEC14L1 COL9A3 IFFO1 KCNH2 PLXNB2 RNASET2 BRIP1 SCYL2 PRRT1 COLGALT1 NCKAP1 DOK7 PAK4 ACOX1 CLEC16A ZNF776 PIDD1 CDX2 NCOA1 TRAPPC4 CHST15 FCGRT IL1RAPL1 NOC2L MSANTD5 IL17RB FOXR1 ZNF589 STMP1 RGS7BP OR5AU1 ADAMTS19 KLF15 MRPL57 PRKD2 ARHGEF4 HSPE1 WNT3A C11orf68 CDH22 KCNIP1 DNAH9 UVRAG USP50 TBX21 PTPRA ZNF397 KRTAP5-11 CEP112 TBC1D22A RPL18A FANCA MICALL2 NES ARHGEF17 SLC4A1AP RNPS1 CACTIN RABL6 HSF2BP PCDH15 STRA8 ADGRV1 C11orf96 METTL8 RNPEP PFKL CCDC97 PRPF38B TMEM184B FGF3 ENOSF1 GALNT17 RCOR2 PHB2 CDH19 ROGDI AGMO LSM14B MACROD1 GAREM2 ENTREP3 OTOP2 FGF19 SH3BP4 ATP5F1A NKX2-5 ANO1 ASCL2 BANP EDN2 ELL NUP133 SCN2A MAD1L1 KIF18A NEIL2 NKD2 TRPV4 NSD3 ANKRD10 FBXO2 B4GALNT1 RUBCN MAP3K11 FAT4 ATG5 CDK2AP1 ORAI2 IFRD2 PABPN1 CGREF1 CSMD1 TTC9B ACADS NME5 JAKMIP3 MNX1 FLRT1 TCF3 CD81 CWF19L1 RPL6 MCAM PRPF4 TSACC TSFM ZBTB39 TBCA DOK2 NFATC4 SLC38A6 ABCD1 CHD5 SNAI1 PWWP2B PRPF40B BRAT1 ARID3C KAT5 ZNF316 BICDL2 CDYL2 YTHDF2 RIN3 POLR2E CHRNE DNAJA3 E4F1 HACD3 NYAP2 EPHB4 TTYH1 CTTNBP2NL SYNPO2 FBN3 ARHGEF1 EPCAM PTOV1 SULT1A1 LY6L FUNDC1 DIAPH3 RAB10 CAMSAP3 KMT2B CILP2 ABCB8 ACTRT2 PCGF3 ADAM17 TRAF2 RMDN3 MAP3K20 PTPRZ1 MYL10 MAGOH MMP17 FBXL16 SLC20A2 ZNF879 EPHA10 LMAN2L AIM2 SCAND1 SEC31A SLC16A12 CHMP1A H3-3A ZNF623 PRDM16 RPS2 COA8 TEX29 RARRES1 PIERCE1 KCNA7 CASC3 CDH12 SLTM DDRGK1 INTS15 LAMA2 ARHGDIA RBX1 CHTF18 MEF2C AACS CHRNA4 IRGQ GATA2 MYO5C PGGHG CEP131 SNX12 PRKAR1B TEX51 RGS11 MDM4 MAPK8IP2 JPH3 MYO9B HYAL2 CSMD3 GGCT FAM53B LGALS9 EVX2 TNFRSF25 VDAC2 CABP1 BRF1 LAMP1 TOP1MT SH3PXD2B REG3G CHRNA3 RAD9A ZMAT5 MTOR DCAF7 ZNF534 SLC25A5 SNRNP35 MBD3 TMEM161A FBRSL1 RFPL3 TXNL1 MCF2L LIMK2 BARX1 DDB1 SLC45A4 UNKL ELFN1 PSMG3 SH3PXD2A RASGEF1A CCDC9 GTPBP2 DNAJC6 ZNF653 CALCA SEMA6B AKAP17A ITCH VPS4A NOP53 TMEM59L XKR6 EPB41L1 USP34 NUDT8 LRPPRC VRK3 TAF6 MMEL1 SAP25 SECISBP2 PEX6 ZMYND15 ZNF69 NACC2 MAP2 SMPD4 ASB18 TBC1D1 NSMF TIMM13 STX2 INHBB LONP1 SREBF2 INPPL1 AHDC1 LINGO2 AZU1 MTF2 MKNK2 ARHGAP8 CCDC117 RASIP1 ANO9 AP1S1 HOXB9 ADAM33 ENTPD2 NUP88 BCL2L13 TMEM237 TIFAB COL23A1 RNF41 TMEM259 FBXO21 CHST8 MATK HSPA5 HSPA4L P2RX2 EFHC1 RPN1 LCT C19orf25 B4GALNT4 TMOD1 TLE4 AIMP2 TXNDC11 ADRA2C SEMA4F CYP11A1 RARA FAM135A PRICKLE1 PRX ACER3 AP3D1 GABRB2 FAM193A RANBP9 ZC3H3 SOCS3 ASAP3 UTS2B CAPG CLDN15 RFC1 NXPH4 STRIP1 DPY19L3 POU2F2 CSK SRSF5 BEST2 TINAGL1 TUBB4A EP400 IFNGR1 RPS21 VAV2 KLHL11 RPL26 IRX4 WDR27 UBAC1 GRIK3 COASY RPL13 NRDC PPP1R3E ZNF598 PDPK1 PPP1R27 PRR16 NFKB2 PKN3 MINDY4 PHF20 TM7SF3 ALDH3A1 ENO2 NOA1 PPDPF NDC1 TSPAN15 ATL1 VWA5B1 SAC3D1 DMPK APOC1 CPEB3 DMBX1 B3GNT7 SSC5D KCNN1 RASGEF1C HDHD5 IFT25 EVI5L ZNF689 ATAD3A TMEM80 AP5B1 STARD6 ARHGAP35 PSMD4 PPP2R5E GDI2 SNED1 MAVS GRIN1 KIF3C UBIAD1 WDR37 KCNJ11 NMUR1 NDUFA3 FAM222B PIP5K1C SMG6 CSF2RA TFEB DMTN SCAP TMED9 MUC1 AXDND1 ABCD4 PHF2 PYCR1 SETD4 HNRNPL
Column: aging-15-204546-s003.xlsx-Table_S2_Sperm_ageDMRs-Unnamed_13
Caption: regions, 1,565 (0.4%) showed a significant (FDR-adjusted) correlation between sperm methylation and donor age (**Supplementary Table 2**)

Genes (917): HACD3 CRIP2 VPS4B TIMM44 KLHDC2 SARDH SNRNP35 ADGRB1 MAMDC4 COL23A1 FAM120AOS MFNG NDUFA3 ANKRD10 LCT ZNF596 FOXP1 CDK2AP1 SF3A2 SLC45A4 GPR148 RARA WDR45B FDFT1 BRIP1 CBLN3 CD81 ZBTB39 PRICKLE1 LAMP1 SCYL2 NOP53 TXNDC11 KLK7 GAREM2 ATG9B PRKCZ TEX51 ADAMTSL5 PRR16 LHX3 CNPY1 RUVBL2 PRPF6 ENO2 NPTX2 CTTNBP2NL LRCH4 FGR TIFAB MRPL46 PPP2R2D NFATC4 SEMA4F PIDD1 CDH9 MTF2 SMIM13 TMEM236 KCNH2 ZFP36L1 TBKBP1 LAMA2 KCNQ2 LRIG2 CSMD1 UTS2B SHANK2 DMBX1 ETFRF1 MTMR1 SMIM40 COX5A PDXK TTYH1 TNXB MATK PIGX CIAO3 IKBKG ENTPD2 SEMA3A SEMA6B FANCA H3-3A RBX1 PSMD4 PTPRZ1 AACS UBE2V1 NFIC CYP11A1 PUS7 WNT9A SLC16A12 ZNF768 CNFN TJP3 SPIDR PIERCE1 GARIN6 NUP188 DDRGK1 SIRT7 PM20D2 FGF19 SNX12 DEF8 FAM135A GPM6A IRGQ AHDC1 CUX2 STRIP1 PPM1D CCIN NEURL3 TFEB SLTM NECAB3 PPP1R3E IGLON5 RPN1 TXLNA N4BP2L1 BCL7B HNRNPUL2 ACOX1 MAD1L1 AZU1 SLC16A3 NUDT8 KLF15 VAMP3 EVX2 LBHD1 NXPH4 ZNF776 COA8 SCX KCNIP1 TTC9B METTL21A EFNA2 NACC2 VOPP1 DCP1A MKNK2 SPRY2 TUBB4A HRH3 LINGO2 KDM2A UCKL1 SECISBP2 BRF1 TOP6BL KCNK6 OAZ1 HSPA9 NPM1 EPN2 CALHM3 TMED9 KRT8 BMP8A VAV2 DMTN DNAJA3 KLF11 CDX2 ATP5F1A SOHLH1 R3HDM4 PTOV1 KRTAP5-11 CTNNBIP1 GTPBP2 RPA1 QTGAL PRKD2 RPS2 SH3BP2 EPHA10 HACD1 DCAF7 BFSP1 MCM2 TOLLIP SULT1A1 YTHDF2 ASCL2 SETD4 PRX PLXND1 TMEM161A UTS2R PRAM1 NLGN1 EIF4EBP1 ARL6IP4 ANO7 DHRS3 ORAI2 CWF19L1 ADAMTSL2 TUBB NPL USP4 SAP25 ANKRD16 BCS1L CLDN15 ZMYND19 TNFRSF25 PFKL SMG9 ACOX3 ARHGAP45 MALRD1 SMOX ZNF589 B3GNT7 MDGA2 TCTN3 C19orf67 CUEDC1 ADGRL1 STIP1 CHRNA4 RPF2 STARD6 RNPS1 MAP3K20 FBXO2 SCAP FBXL16 NOL9 PRDX1 CEP128 RARG FTCD NDUFC1 ZMYND15 LENG1 MRPS23 ST3GAL1 ZNF598 NECAP2 LY6E PCDH18 FAM193A KLHL11 ORAI1 IFFO1 TRAPPC4 EIF3D RIMS1 CAMSAP3 GATA2 TRAF2 SYNPO2 NT5C2 YPEL3 MYO9B AKAP17A DNAH10 AK1 NSD3 DNAJB1 MAP2 KCNN1 KEAP1 DDX39A HSPA5 COPE TBC1D22A BCL2L10 VPS4A PPP2R3B RARRES1 CHRNA3 TRMT2A USP50 CAPRIN1 H6PD VRK3 RPTOR TSPAN15 LONP1 EVPL SENP5 TSACC TMOD1 HSPA4L UNKL ABCD4 HAGH WSCD1 ZNF787 RAD9A IL1RAPL1 COL9A3 SEC31A SBF2 SLC38A6 CSTF3 CAPG TMEM259 PRPF38B ICAM5 TLE4 B4GALNT1 VPS53 RGPD8 PMP22 PLXNB2 RPL3 ADGRV1 NAT16 NTRK1 FLRT1 OLFML2A P2RX2 SH3PXD2A LEPR SLC39A14 PSMG3 ACKR5 FCGRT TMEM216 GGCT LRPPRC METTL27 ATL1 TNNI3K LIMK2 UBIAD1 RPL7L1 ARID3C IFRD2 AXDND1 USP34 CARD18 BEGAIN KSR1 CASC3 UBC DEGS1 REG3G AIM2 PKN1 KCTD13 KIF18A STX2 ARHGEF1 CEP170B BARX1 KMT2B SLC7A10 MRPL57 MCOLN2 RPL26 FAM171A2 SCN2A NCKAP1 ACER3 ITCH GMDS CCDC127 FGF3 RPL6 LPIN1 TSNAXIP1 ESR2 CDH22 SSC5D XKR6 GDI2 FUNDC1 COL19A1 RAB10 HSF2BP NOC4L RPL36 PTGES2 ZSCAN21 FAM168B NOC2L MUC1 AARS1 NYAP2 RNF41 TMEM237 CILP2 C11orf68 MRM2 SMIM1 KLHL23 CHST8 MMEL1 NRXN2 SNX13 TINAGL1 SLC4A1AP EIF3G NKX2-5 RMC1 INO80 RTP5 WDR27 TPM4 MAU2 DHX16 CHMP1A MMP17 FAM222B CEP131 MAP3K11 ADAMTS19 EXPH5 KCNA7 RFX1 DMPK ZBTB4 EDN2 SNN SPAG4 CLCN5 CCDC117 INTS15 AP1S1 BANP ZC3H6 AGMO SCT CUL2 ARHGDIA MDM4 SOCS3 C19orf25 LGALS9 NUFIP2 FLCN DOK7 LINGO1 NME5 CHST5 FOXRED2 ZEB2 MCM9 LSM14B PRDM16 PDPK1 ZNF326 EGFL7 TMEM184B NUBP2 TTC6 JPH3 FAM53B TBCA XPOT PPFIA2 ARHGEF17 PPDPF TSPAN16 DOK2 PPA1 MSANTD5 SPAG9 HOXB9 TRAPPC2L TEX29 VWF ZMYM2 MCM5 ZFPM2 EEF1A2 NCDN NKX1-1 XXYLT1 SH2B3 IRX4 PPP2R1A CDX1 PRDX3 SLC8B1 DPF2 PEX6 ZBED1 RNASET2 CROCC TERF2IP PHF20 CNBD1 HNRNPL KDM4B CCDC97 DVL1 OSBPL2 ZBTB17 ADAM17 FBN3 SMG6 SARS2 SHISA8 TNK2 UBE2L5 TM7SF3 ADGRD2 SLC25A1 TACC3 BARHL1 HCN1 KIFC3 CHRM1 RASA3 EP400 NUP133 ZMAT5 ZNF689 NXPE3 ATG4D RPE EFHC1 PRKAR1B PTH1R COASY NLGN4X CDH11 RIN3 ACTRT2 ATG5 ADSL MAP2K7 RNPEP AEN IMPDH1 GRIN1 ZNF623 ANO1 NKAIN1 RPS21 PRPSAP1 ECHDC2 CSNK1A1 SLC20A2 MRGPRG WNT3A SHANK3 IFT25 SRSF5 BEST2 CPEB3 CDH12 ITPK1 GNG10 SNX19 TCF3 CARD9 NCS1 HDAC10 RPL13 EMP1 HECA PHB2 KCNJ11 MAVS AP5B1 UNC5A JAKMIP3 NCBP3 ADAM33 MAPK8IP2 KAT5 CEP112 MYO5C PLEKHH3 ATP6V1E1 RANBP9 PPP2R3A SEPTIN9 PHF2 CHST15 NOXA1 PRPF40B PKN3 RYR1 USP39 BRAT1 SEMA3C METTL8 GRPEL1 HYAL2 LRRC47 ADGRF1 GABRA5 PTPRA STK32A CDYL2 ZC3H12A DDX39B NAT2 FN3K EVI5L UBE4B WDR37 OR5AU1 SEC14L1 SREBF2 ZNF653 MINDY4 DUOX2 PATZ1 GSN KLK5 FAM234A KBTBD2 NRDC NDUFB2 PABPN1 MZT1 WNK1 CADPS SZT2 CHTF18 PIP5K1C ZFP28 PRPF4 ZPR1 IL17RB NOA1 ENOSF1 DPH7 PDIA6 CDH19 C4orf50 EPHB4 GRM3 PAK4 TXNL1 TRIM4 SCAND1 ARHGAP35 ZNF544 PPP2R5B MBD3 MTFMT PNPLA2 DSEL MCAM PHC2 ARHGAP1 TMEM59L TAF5 RASIP1 CSAD NKD2 AIMP2 CSK MEF2C RGS7BP ADAMTS2 TAFA5 ZBTB8B TCF7 PER1 EOGT PTPN21 RFC1 FUS HMG20B EPO TMEM167B SLC25A5 FSTL5 NSMF ABCB8 TOP1MT MICALL2 ZBTB42 TIMM13 OPRD1 CCDC9 STRA8 ACADS RPL18A PFDN5 VPS13A CLEC16A ST6GAL1 CBARP EPCAM PPP1R37 CSF2RA RGS11 POLR2E CHRNE CATSPERZ TSFM FZD10 VSTM2L CALCA SLBP DNAH9 CSNK1G2 TNFRSF18 INHBB ASPSCR1 GFI1 NCOA5 YWHAE CCDC88C LY6L ASAP3 ZC3H3 PTDSS2 ARHGAP39 EFHD1 LRRC3 SNED1 TBX15 GRIK3 GALNT17 PPP2R5E PCGF3 TMEM132A C1QTNF1 SRD5A3 CACTIN CRLF1 LMAN2L DIAPH3 ZNF316 SNAI1 FBXO21 ALOX5 B4GALNT4 ELL ROGDI TTYH2 CLIP2 RFPL3 PAX2 UNCX DUSP14 E4F1 FBRSL1 ZFHX3 ARSA ANO9 NUCKS1 ALDH3A1 CABP1 MCF2L TPCN1 ZNF534 SMPD4 FBXW9 C11orf96 PODXL ADRA2C MANEA NCAPH EPB41L1 GPT2 CDT1 AP4E1 RUBCN JPH4 DPPA4 RASGEF1C INPPL1 RPS7 ADCY4 TRAPPC12 PRXL2C NEIL2 LSAMP RMDN3 DNAJC6 SH3BP4 AP3D1 DLK1 ZNF397 SHD ALDOA DOHH BCL2L13 ZNF212 CCNF CLN8 PRMT7 NCOA1 FAM216A TLE3 C1QTNF4 GAB2 HNRNPA1L3 SUPT20H HSDL1 TSPAN17 SLC25A11 ARHGAP8 KIF26A MAGOH IRF3 NES UBAC1 ABCD1 MRPS17 ATXN2L MORF4L1 RNF167 IFNGR1 PPL TERT TRIP12 ROBO2 TAF1C CYB5R3 TCOF1 FAM20C CSMD3 TAF6 PRRT1 FGF8 TMEM80 CGREF1 HDAC1 CELF5 MNX1 MACROD1 ENTPD5 EN1 RCOR2 TBX21 CRACR2A POU2F2 NFKB2 CTNNA2 FAM180B EDAR DDB1 COTL1 MINDY3 ZNF879 PPP1R27 KIF3C MCTP1 ZNF500 DAZAP1 RASGEF1A NUP88 APOC1 PTGES3 HSPE1 MOB3A GTF3C1 NDC1 NOSIP GABRB2 STMP1 ZPLD1 ELFN1 PGGHG ENTREP3 NSUN5 FRYL RAN TBC1D1 ASB18 HDHD5 MYL10 FOXR1 ZC3H4 UVRAG NECTIN2 GTPBP6 NDUFV1 SH2D2A COLGALT1 GALNT9 TRPV4 FCRLB FAT4 LARP1B DPY19L3 BICDL2 FBLN7 NMUR1 SAC3D1 VWA5B1 PWWP2B MTOR RABL6 GRIK5 HM13 ZNF69 ARHGEF4 ESCO1 PRDX2 SH3PXD2B C2orf81 ZBTB43 ASPNAT PYCR1 ATAD3A ZNF414 HS1BP3 LCK NDUFA9 PCDH15 OTOP2 VDAC2 CHD5
Column: aging-15-204546-s003.xlsx-Table_S2_Sperm_ageDMRs-Unnamed_14
Caption: regions, 1,565 (0.4%) showed a significant (FDR-adjusted) correlation between sperm methylation and donor age (**Supplementary Table 2**)

Paper: PMC10042684 (part 2 of 2)
